Source: Rummagene, which extracts columns of genes from supplementary tables. Genes are given as human symbols even where the study used another organism, and not in the table's order.

Genes (6): PRL, PLOD1, GFAP, BRD2, SF1, POMC
Column: cells-14-01019.nxml-Table_1-Unnamed_0

Paper: PMC12248583
